Gene lists read by software from the paper's tables and supplementary files (Rummagene). Names were converted to human gene symbols, whatever the organism studied; row order is not kept.

Genes (18): UGT1A10, UGT1A3, UGT1A4, UGT1A5, UGT1A6, UGT1A7, UGT1A8, UGT1A9, UGT2A1, UGT2A2, UGT2A3, UGT2B10, UGT2B11, UGT2B15, UGT2B17, UGT2B28, UGT2B4, UGT2B7
Column: ijms-23-07476.nxml--UGTs
Caption: the results on the activity of respective UGTs with different substrates is given in **Table 1**  The activity of 19 human UGTs on (R)-propranolol, (S)-propranolol, 4-hydroxypropranolol and 4-methoxypropranololUGT1A3UGT1A4UGT1A5UGT1A6UGT1A7UGT1A8UGT1A9UGT1A10UGT2A1UGT2A2UGT2A3UGT2B4UGT2B7UGT2B10UGT2B11UGT2B15UGT2B17UGT2B28

Paper: PMC9267274
